Source: Rummagene, which extracts columns of genes from supplementary tables. Genes are given as human symbols even where the study used another organism, and not in the table's order.

Genes (10): BMP10, BMPR2, ID1, ID3, NKX2-5, NPPB, PITX2, SMAD6, SMAD9, TBX20
Column: hae-18-e013834-s001.pdf-1-Gene

Paper: PMC12629124
